Paper: PMC4060632
Gene lists read by software from the paper's tables and supplementary files (Rummagene). Names were converted to human gene symbols, whatever the organism studied; row order is not kept.

Column: v1.xml-Table_3-Unnamed_3
Genes (7): BCO2 DPY30 IL18 NLRC4 SLC30A6 SPAST SRD5A2
